Paper: PMC13522790
Gene lists read by software from the paper's tables and supplementary files (Rummagene). Names were converted to human gene symbols, whatever the organism studied; row order is not kept.

Column: mmc4.xlsx-Table_S3-Antigen
Genes (13): PTPRC, TNF, IL6, CD19, IL4, IL2, FCGR3B, CCR7, NCAM1, CD27, CD8A, IL17A, CD4

Column: mmc6.xlsx-Table_S5-Unnamed_2
Genes (23): CD14, THBD, CCR7, CD86, CD27, FAS, FCGR3B, CXCR3, CD4, CXCR5, IL3RA, CD19, CD38, CR2, CCR4, CCR6, PTPRC, CCR2, TBX21, CD28, NCAM1, CD8A, KLRB1

Column: mmc7.xlsx-Table_S6-Unnamed_2
Genes (15): CD27, CD8A, CCR7, NCAM1, IL17A, CD33, TNF, CD19, PTPRC, CTLA4, CR2, IL2, IL7R, CD4, IL4
